Gene lists read by software from the paper's tables and supplementary files (Rummagene). Names were converted to human gene symbols, whatever the organism studied; row order is not kept.

Genes (42): ACTN4, ALG1, ANLN, APOL1, ARHGAP24, ARHGDIA, CD151, CD2AP, COL4A3, COL4A4, COL4A5, COQ2, COQ6, COQ8B, CUBN, CYP11B2, E2F3, EMP2, GPC5, INF2, ITGA3, ITGB4, LAMB2, LMNA, LMX1B, MYH9, MYO1E, NPHS1, NPHS2, PAX2, PDSS2, PMM2, PODXL, PTPRO, SCARB2, SMARCAL1, SYNPO, TRPC6, TTC21B, WDR73, WT1, ZMPSTE24
Column: fendo-05-00226.nxml--Gene
Caption: view of podocyte genes associated with steroid resistant nephrotic syndrome (with reference to Table **1**)  Genes directly associated nephrotic syndromeSD ASSOCIATED AND ADAPTOR PROTEINSNPHS1NPHS2CD2APPLCe1TRPC6PTPRONUCLEAR PROTEINSWT1LMX1BSMARCAL1E2F3NXF5PAX2WDR73ACTIN CYTOSKELETON AND SIGNALINGACTN4MYH9INF2SYNPOAPOL1MYO1EARHGAP24ARHGDIAANLNEMP2CUBNGPC5PODXLTTC21BCLTA4MITOCHONDRIALMTTL1tRNAIletRNAAsntRNATyrCOQ2COQ6ZMPSTE24PDSS2ADCK4CYP11B2GBMLAMB2ITGB4ITGA3LMNACOL4A3COL4A4COL4A5CD151OTHER – METABOLIC OR LYSOSOMALPMM2ALG1SCARB2 (lysosome)

Paper: PMC4304234
